Gene lists read by software from the paper's tables and supplementary files (Rummagene). Names were converted to human gene symbols, whatever the organism studied; row order is not kept.

Genes (65): MCM5 TRIP13 TEDC2 DSCC1 CENPW GRPR GUCY1A1 ZWINT HMMR CDH26 H3C6 CDT1 CDCA7L FJX1 CDCA5 IFIT3 TYMS FEZ1 RAD51AP1 DUSP5 SLC4A4 KIF4A SNCA TONSL KIF20A MKI67 STAG1 SLC26A3 MCM3 ERICH2 AKR1C3 PLK2 TMEFF2 IQCN ANO7 FBXO5 IFIT2 ETV5 IFIT1 CDCA7 TACC3 MCM4 PCLAF CDC6 CDC20 FERMT1 ABCC3 KIF11 SPC24 SACK1D AURKB PBK AADAT H2AC20 C5 HSPA6 TUBA1B TOP2A NIBAN1 CCNA2 MYBL2 FEN1 H2AC17 GINS2 CENPU
Column: CTM2-13-e1105-s001.docx-0-Gene_symbol
Caption: cells identified 101 up‐regulated and 26 down‐regulated differentially expressed PCSCGs (Figure 1A and Figure **S1A,B**)  Figure S1. Quality control. (A) First quality control showed the stem cell marker expression difference between stem cell‐enriched C4‐2 cells and regular C4‐2 cells. The data were displayed with Mean ± SD; p‐value was calculated by Student's t‐test, *p ≤ .05, **p ≤ .01, ***p ≤ .001, ****p ≤ .0001. (B) Second quality control showed the stem cell marker expression difference between stem cell‐enriched C4‐2 cells and regular C4‐2 cells. The data were displayed with Mean ± SD; p‐value was calculated by Student's t‐test, *p ≤ .05, **p ≤ .01, ***p ≤ .001, ****p ≤ .0001. (C) Knockdown efficiencies of GINS2, TEDC2 (also termed C16orf59) and FAM83D in Du145 and C4‐2R prostate cancer cells. SD, standard deviationFigure S2. Nomogram receiver operating characteristic (ROC) and subgroup analyses. (A–C) Nomogram ROC synthesizes the prostate cancer stem cell‐related gene‐based classifier (PCSCGier) and clinicopathological features in TCGA‐PRAD, GSE70769 and GSE46602 datasets. (D) Subgroup analyses based on patient age, tumour stage and Gleason score in the TCGA‐PRAD dataset, p‐value was calculated by log‐rank test. (E) Subgroup analyses based on Gleason score in the GSE70769 dataset, p‐value was calculated by log‐rank test.Figure S3. Nomogram receiver operating characteristic (ROC) curve and subgroup analyses. (A) ROC nomogram showing the synthesis of the prostate cancer stem cell‐related gene‐based classifier (PCSCGier) and clinicopathological features in the MSKCC dataset. (B) Subgroup analyses based on Gleason score in the MSKCC dataset, p‐value was calculated by log‐rank test.Figure S4. Systematic screening of effective drugs for prostate cancer patients at low risk of recurrence. The data were displayed with Mean ± SD; p‐value was calculated by Student's t‐test, *p ≤ .05, **p ≤ .01, ***p ≤ .001, ****p ≤ .0001. SD, standard deviationFigure S5. Uncropped and unedited blot/gel images  Click here for additional data file

Paper: PMC9841121
